Paper: PMC2747671
Gene lists read by software from the paper's tables and supplementary files (Rummagene). Names were converted to human gene symbols, whatever the organism studied; row order is not kept.

Column: pone.0006767.s003.xls-table_her_mx-Symbol
Caption: metastasis 1 (TIAM1) (NM_003253.2) and TEK tyrosine kinase (TEK) (NM_000459.2) among others (See supplementary **table S3**)  Full heritability result(0.10 MB DOC)  Click here for additional data file
Genes (342): DAPK1, HOXC6, MAPK14, BCAM, JAK3, MAP2K6, CSF3R, CADM4, ASCL1, CHD2, MMP8, CD86, LRRK1, CDK2, BCL3, ZAP70, KRT13, ERN1, OGG1, IL10, PENK, RHOC, COMT, APC, MMP9, IL16, IRF5, WNT1, S100A4, ID1, TRAF4, TNC, B3GALT5, CHGA, CDH11, HOXB2, FASTK, HOXA5, ELK3, MYLK, ARHGDIB, CRIPTO, SNRPN, LOX, ETS1, MLF1, E2F5, GNAS, SLC67A1, PPARG, CLK1, CCL3, PLSCR3, CDKN2B, GAS7, ATP10A, IGFBP7, PLA2G2A, RYK, NBL1, FGF1, FRZB, FGFR4, PITX2, GABRB3, KCNQ1, GSTM1, CXCL8, MBD2, CSF1R, EXT1, CD82, NNAT, PRSS1, UBA52, CDKN1C, NGFR, WNT10B, RARRES1, CPA4, NOD2, CDK6, PECAM1, ICAM1, CCR5, HHIP, TP73, GLI3, GSTM2, EPHA8, CD34, IFNGR2, DNAJC15, LIG3, EPHA5, MYOD1, ITGB1, P2RX7, ZNF264, COL18A1, TNFRSF10B, LIMK1, DLL1, PLAT, NOTCH4, SIN3B, TNK1, OPCML, IL17RB, GRPR, SFRP1, SNURF, CRIP1, SMAD2, IRF7, AXIN1, TJP2, ALPL, NDN, TIE1, ADAMTS12, USP29, XPC, TFDP1, VAMP8, STAT5A, GABRA5, MCAM, CDKN2A, NPR2, ACTG2, CCND3, KCNK4, NFKB2, IGFBP6, GUCY2D, GFAP, AXL, DLC1, MAD2L1, NOS2, MFAP4, ERCC3, MOS, TEK, PTCH2, DIO3, CHI3L2, GJB2, SNCG, EPHX1, MT1A, MMP14, LMO2, SMO, IL1B, MMP10, EGR4, SLC5A5, PDGFRA, IL2, POMC, IGF1, DNMT1, CDH1, HGF, PADI4, BAX, TIAM1, COL1A2, PDGFB, PTPRH, CREBBP, TMEFF1, HS3ST2, ACVR1, MCC, TFPI2, GDF10, WRN, KLK11, CAV1, DDIT3, CSF3, HOXA9, BCAP31, SPDEF, SYK, VAMP7, CD9, SPP1, PLAAT1, TRIP6, IAPP, ESR1, PTPN6, MET, IL6, ELL, TFAP2C, RAD50, SOX17, F2R, ABCC2, TMEFF2, NTRK2, MC2R, PARM1, EPHA3, PYCARD, SFTPA1, LTB4R, FHIT, ERGIC3, PPAT, FLT1, MUC1, BCR, HIC1, TAL1, HLF, VCAN, PRSS50, DHCR24, IHH, MYCL, HLA-DRA, NEO1, PSCA, RARA, DSC2, AFF3, SEMA3B, WNT5A, SLIT2, CTSL, PEG3, MST1R, PLAGL1, PTH1R, BCL6, GRB7, ZIM2, ZNF215, HLA-DQA2, PHLDA2, ITK, DDR1, AOC3, SGCE, KLF5, PDGFA, CASP10, SERPINE1, FGF2, GPATCH3, CLDN4, ETS2, HOXB13, SRC, TRDMT1, EPHB1, RUNX3, MTA1, HLA-DPB1, SFTPB, CDK16, NQO1, IGFBP1, MAPK4, LMTK1, CTLA4, HCK, INS, AREG, STK11, EPO, LMTK2, HDAC1, NOTCH3, CDH13, CD81, CCKBR, BDNF, GPX1, GFI1, PTHLH, MMP3, DUSP4, IGFBP2, SPARC, IGFBP5, EPHA2, TES, PDX1, SEMA3A, PDE1B, EGF, OSM, ITGB4, LIF, SPI1, CRK, ADGRE3, EFNB3, YES1, FZD9, BMP4, NFKB1, EPHB4, SLC22A3, SLC5A8, MPO, NEU1, FGFR2, FGF12, MPL, GRB10, THPO, HLA-DPA1, SEMA3C, MATK, PXN, HLA-DOA, CEBPA, SERPINA5, RBP1, THY1, PGF, KRT1, COL1A1, HPN, RUNX1T1, EVI2A, SHH, ZP3, CYP1B1, PEG10, FLT3, CDK10, FGF9, IL1RN

Column: pone.0006767.s001.xls-table_age_mx-Unnamed_14; pone.0006767.s002.xls-table_gen_mx-Unnamed_14
Caption: The associations with age of all 251 DNA methylation probes are listed in Supplementary **Table S1**  Full age results(0.12 MB XLS)  Click here for additional data file
Genes (246): GABRB3, ATP10A, OGG1, MFAP4, TFPI2, MT1A, MAD2L1, TIE1, NFKB1, MOS, IL10, ITGB1, SLC5A5, SLC22A3, TRDMT1, SLC67A1, HPN, VAMP7, HHIP, S100A4, DUSP4, CHI3L2, CDH13, SLC5A8, NOD2, PRSS1, TIAM1, LMTK2, PPAT, AFF3, EXT1, BMP4, HLA-DPA1, GNAS, YES1, MAPK4, F2R, SRC, VCAN, CYP1B1, EPHA8, STK11, FGFR2, CDK2, FGF2, SFTPA1, CDK16, HLA-DOA, ERN1, SERPINA5, IL16, ADGRE3, PDGFRA, CRK, PYCARD, SPP1, CDH11, GSTM2, FHIT, BCL6, CRIPTO, MST1R, CSF1R, SEMA3A, FGF9, DAPK1, EGR4, GFI1, PTPRH, CDKN2B, MMP10, PLAAT1, RAD50, LMTK1, IGFBP1, MTA1, ARHGDIB, SYK, MET, GLI3, E2F5, CASP10, XPC, PTH1R, GRB10, EVI2A, NFKB2, TP73, PDE1B, IL6, ETS2, MAPK14, CRIP1, PITX2, ZNF215, TRIP6, CCL3, SOX17, IGFBP6, LTB4R, OSM, MMP3, ZNF264, PTHLH, MPL, GAS7, WNT1, FLT1, FASTK, EPHA2, EPHX1, SGCE, PDGFB, CAV1, SNURF, PXN, GJB2, DSC2, CD9, EFNB3, HLA-DRA, MAP2K6, MMP9, HCK, WRN, CHGA, HS3ST2, MPO, WNT5A, STAT5A, CDK10, FGFR4, LRRK1, ALPL, GRB7, WNT10B, CXCL8, TNK1, HOXB13, CCR5, NPR2, PHLDA2, IRF7, GPX1, DLC1, TNFRSF10B, CD82, THY1, KLF5, CPA4, CD81, RYK, KRT13, NTRK2, SPARC, OPCML, GFAP, CD34, USP29, ID1, ZIM2, ACVR1, DDIT3, THPO, HGF, MUC1, DLL1, GDF10, COL18A1, SPI1, TFDP1, GRPR, NNAT, EPHB4, SIN3B, UBA52, TEK, PARM1, LMO2, ELL, PLSCR3, EPHA5, SFRP1, TJP2, IGF1, HLA-DPB1, PLAGL1, MBD2, B3GALT5, MCC, PSCA, PLAT, ERGIC3, PLA2G2A, CSF3R, PEG3, HLA-DQA2, CSF3, HOXA5, IHH, TAL1, RARA, TFAP2C, FZD9, COMT, TMEFF2, NOS2, CLK1, APC, HOXA9, SHH, NGFR, AOC3, IRF5, ELK3, SEMA3C, SEMA3B, AREG, PPARG, SERPINE1, IFNGR2, TMEFF1, NEU1, CCKBR, TES, CREBBP, HDAC1, MATK, GPATCH3, KCNQ1, LIG3, CCND3, NDN, RUNX3, ZAP70, VAMP8, LIF, PADI4, CDK6, PEG10, ICAM1, MMP14, JAK3, PECAM1, GABRA5, DIO3

Column: pone.0006767.s005.xls-S1_Methykation_assay-Gene_Symbol
Caption: sclerosis 2, NM_001077183.1 constitute a difference of 0.24 percent, well above detection sensitivity (Supplementary **Table S5**)  Probe IDs(1.09 MB XLS)  Click here for additional data file
Genes (788): DNASE1L1, DSC2, GP1BB, AIM2, BCR, APOC1, TIMP2, FABP3, PRSS1, MC2R, SHH, P2RX7, NTRK1, ERG, EDN1, CTSH, PRDM2, TJP1, ZNF215, TNFRSF10D, TFF2, PLAGL1, GPC3, ABCA1, ARNT, LIG3, CASP10, E2F5, SGCE, LIF, TUBB3, EYA4, WNT10B, PROK2, TAL1, KRT13, HDAC1, TDG, CXCL8, RIPK3, RAB32, TNFRSF10C, PECAM1, SRC, IL2, MME, PTCH2, CDK2, GLI2, SMAD4, RHOH, PGR, MMP19, CDC25B, CSF3R, DDR2, SMARCB1, ARHGDIB, FGF9, CSF2, IFNGR2, CHFR, SEMA3B, MAP3K9, ABCC5, EGF, CDKN1A, XRCC1, DLL1, ZNF264, SIN3B, ACVR1, NKX3-1, BMP3, NNAT, TP73, KCNQ1, VEGFB, BTK, FGFR1, PLAAT1, PPARD, ERBB2, BIRC5, PEG10, CADM4, WRN, MLH1, HLA-DRA, SOD3, SLC22A3, UGT1A1, IL18BP, COL4A3, IL10, ABCG2, SKI, HOXB2, TSC2, STK11, PTK2B, EPHA3, DUSP4, SLC22A2, CD82, MYB, IL16, SLC5A8, CAPG, APP, PLAT, PDX1, CHI3L2, EGFR, APOC2, EFNA1, CADM1, JAG2, ROR1, IFNGR1, MAD2L1, CDK16, PTPRH, PTH1R, MSH2, PURA, BMP2, HFE, ALOX12, CASP8, EPHB6, NPY, FOSL2, GML, ALPL, ERCC3, AFDN, HPSE, IL1RN, FGF2, DDIT3, CPNE1, PGF, JAK2, BCL2L2, MAGEC3, TSG101, FN1, BMI1, HDAC7, ARAF, CTLA4, TFRC, XPC, SOX17, FGF8, MFAP4, EPHA8, PDGFB, ABCB4, WNT1, ETV6, TNFRSF1A, F2R, SLC5A5, MALT1, DIO3, ERCC6, CHD2, EPHA2, RASA1, DDB2, MATK, CCNA1, HIC2, ADCYAP1, USP29, GPX1, RET, WNT2B, ABCB1, E2F3, AOC3, ERBB3, DCC, MLLT6, FAS, PDE1B, FANCA, SMARCA4, CDKN1C, TFF1, ABCC2, THY1, TGFB1, TUSC3, ALK, MYOD1, RIPK2, GLA, TEK, OSM, NAT2, TNFSF10, ETS1, FMR1, MPL, FANCE, PRSS50, JAK3, LMTK1, HLA-DPB1, TGFA, ADGRE3, CRIP1, HDAC11, NRG1, WNT5A, MUSK, EPHA7, MAPK9, ERBB4, HOXC6, ADAMTS12, SPI1, CSF1R, WNT2, FGF3, DLC1, MAS1, LCK, MMP2, PTGS2, FGFR3, ITGB1, FHL1, MCC, DMP1, ESR1, CD9, CCN2, MSH3, NFKB1, TRPM5, ZAP70, AFP, EPHB4, ERCC1, TIMP3, VCAN, WNT8B, HSD17B12, POMC, IL13, UNG, NGFR, DNMT3B, MCAM, GSTP1, EVI2A, IMPACT, MMP10, PRKAR1A, HS3ST2, GUCY2D, ROR2, TM7SF3, PTPN6, TRDMT1, ITPR2, CAV1, LRRK1, CCKBR, TMPRSS4, SPDEF, ACVR1B, KDSR, SYK, IGFBP3, TGFBI, NES, CDH13, CTTN, TGFB2, TJP2, PSCA, PAX6, NQO1, HOXA9, HIF1A, BGN, S100A2, MYBL2, IL12B, ERGIC3, IGF1R, HTR2A, ISL1, SLC6A8, IRAK1, CSK, FGF12, GSTM1, TFPI2, PDGFA, RAD54B, DES, BMP4, FES, COL1A2, NBL1, CD40, BCL3, SMAD2, HGF, HLA-DOB, MMP7, GAS7, ABL1, SNCG, APOA1, PTCH1, CCND2, APBA2, TYK2, FYN, AGTR1, CYP1A1, MCF2, SFTPB, GATA6, CCNE1, PRSS8, TESK2, GLI3, CFTR, CDH1, PI3, MKRN3, TNFRSF10B, PARP1, HDAC5, IGFBP7, RIPK4, MAPK4, DNAJC15, RUNX3, MMP3, LCN2, FGF1, IL1B, NOS2, SEZ6L, CD44, TCF7L2, ETS2, DHCR24, SEMA3A, LMO1, B3GALT5, YES1, CAVIN3, SNRPN, SFTPD, EFNB1, VIM, PTPRF, PLAUR, RIPK1, CCND1, GRB7, NEFL, GPATCH3, TFAP2C, JUNB, ELL, FGF5, MAP3K1, IHH, SLC14A1, HDAC9, NID1, ETV1, CD86, TIE1, NDN, IL3, DCN, HLA-DQA2, FGF6, RAP1A, BMPR1A, PENK, PLXDC2, IGFBP5, HIC1, EPHA1, PDGFRA, HOXA5, RUNX1T1, EPO, TNF, CTSL, ICA1, CXCL9, LYN, PLS3, LTB4R, FLT3, IL4, CYP2E1, GNAS, PLAU, ABO, SPP1, IKZF1, SERPINB5, CTNNB1, NOS3, OPCML, HOXA11, GAS1, SPARC, BCL2A1, FLT4, MMP9, MAF, SFTPA1, HLA-F, NOTCH3, LAMB1, TES, MAPK14, DSG1, IGFBP2, FLI1, COL6A1, TYRO3, AXL, IGF2, IGFBP1, LMO2, PPAT, CDKN1B, DSP, DLG3, NTRK2, GABRB3, EIF2AK2, HSPA2, INHA, GPX3, APC, PODXL, BAX, SFRP1, GABRG3, CASP6, RARA, AFF3, MECP2, PADI4, KRT5, WT1, TIMP1, SOX1, THPO, MST1R, RAF1, MYCN, EPHA5, PKD2, TMEFF1, EPHB2, NFKB2, ODC1, MET, GUCY2F, CEACAM1, IGF2R, CD34, GSTM2, CREBBP, CCNC, VAMP7, CDH17, SLIT2, ACTG2, COL18A1, G6PD, ELK1, APBA1, CEBPA, PTK2, DKC1, XIAP, TCF4, KCNK4, EPHX1, BSG, MMP8, PALM2AKAP2, ZP3, TNFRSF10A, CASP2, HLF, PPARG, EPM2A, TNK1, DAB2IP, PLA2G2A, RARB, CSF1, MBD2, GNG7, LIMK1, FER, CREB1, ABL2, TMEFF2, TNC, FOLR1, ARHGAP9, S100A4, CYP1B1, DST, WEE1, RBP1, AXIN1, MECOM, NPR2, LMTK2, RRAS, AR, NOTCH4, EPHB3, CRK, GADD45A, ATP10A, PMP22, IGF1, NRAS, ITPR3, MAP3K8, RASSF1, IL6, MYLK, PTK6, MEST, VAMP8, RARRES1, DIRAS3, SERPINE1, CCKAR, HTR1B, ITGB4, AREG, SFTPC, AHR, CD81, MT1A, MAPK12, GFI1, ID1, GNMT, TERT, ST6GAL1, STAT5A, LEFTY2, DAB2, BCAM, LAT, ONECUT2, EPHB1, RAN, OGG1, TNFRSF1B, EDNRB, BLK, PLG, FZD7, DDR1, FGFR2, MAGEA1, ASCL2, NGF, DNMT1, SFN, ADGRF5, ESR2, FLT1, HBEGF, UGT1A7, INS, PEG3, IAPP, MMP1, SIRPA, BMP6, RBL2, PDGFRB, TFE3, PYCARD, CTAG2, EXT1, EPS8, BDNF, PSIP1, GABRA5, THBS1, NOD2, CTSD, PTPRO, FRK, LRRC32, NTSR1, NOTCH1, BCL6, FRZB, RYK, ELK3, MLLT3, SHB, NEU1, MPO, DLK1, CDK6, MLH3, BRCA1, CLK1, SOX2, GJB2, TFDP1, VBP1, ZMYND10, EGR4, NR2F6, HCK, ASB4, FGFR4, KLK10, TMEM63A, PTEN, SEMA3C, NOTCH2, GDF10, HLA-DOA, CRIPTO, MOS, HLTF, PARM1, MMP14, NEO1, HOXB13, GFAP, CLDN4, CDK10, PTPRG, PLSCR3, KLK11, ICAM1, TGFB3, DAPK1, PTGS1, L1CAM, IRAK3, FASTK, BMPR2, CALCA, CHGA, ACVR1C, FANCG, TRAF4, ACVR2B, TRIM29, IGFBP6, SERPINA5, ITGA6, PXN, MGMT, IL17RB, CTAG1B, FZD9, FGF7, MAPK10, KDR, TBX1, PROM1, CTNNA1, HDAC6, CSTB, CDKN2B, TK1, MXI1, MTA1, CDH3, GALR1, ITGA2, COPG2, KLF5, NTRK3, LIG4, AGXT, NUCLEOLIN, PTK7, C4B, SRPK3, CSF3, IL1A, MCM2, PPP2R1B, VAV2, FANCF, VAV1, UBA52, TNFSF8, SNURF, TRIP6, ITK, PITX2, PTHLH, HLA-DPA1, LRP2, CDKN2A, PIK3R1, CD1A, TGFBR3, SMO, JAG1, RASGRF1, LAMC1, HHIP, TWIST1, IRF5, IFNG, CCL3, IRF7, INSR, XRCC2, KIT, SH3BP2, PCDH1, FGR, BCAP31, CD2, GRB10, CASP3, CCND3, PHLDA2, COMT, ENC1, KRT1, OAT, GRPR, SLC67A1, MAP2K6, MLF1, ASCL1, SCGB3A1, S100A12, RHOC, TIAM1, CAV2, ZIM3, MCM6, CDH11, MYH11, CPA4, ERN1, IL11, HPN, EFNB3, RAD50, FHIT, LTA, MUC1, MYCL, LOX, KRAS, THBS2, COL1A1, AKT1, CCR5, PLXDC1, SERPINB2, IL12A, ZIM2, SEMA3F

Column: pone.0006767.s005.xls-S1_Methykation_assay-MIM_Id
Caption: sclerosis 2, NM_001077183.1 constitute a difference of 0.24 percent, well above detection sensitivity (Supplementary **Table S5**)  Probe IDs(1.09 MB XLS)  Click here for additional data file
Genes (761): VBP1, B3GALT5, PTPRF, MYH11, PSIP1, SPI1, NEFL, ACTG2, IFNG, CD1A, CSK, MCC, NTRK3, SMAD2, PTCH1, KRT13, SPP1, CTSD, CEBPA, FHIT, MATK, MMP8, PLAGL1, CHI3L2, MMP1, PDGFB, RASGRF1, GAS1, ABCC2, GNG7, VAMP7, WNT5A, SOX1, TYK2, FANCG, FES, MAPK14, MMP7, AXIN1, THBS1, PGR, DAB2IP, CREBBP, TNFRSF10C, MUC1, BRINP1, ERCC3, DLG3, CSTB, CPA4, MGMT, IL18BP, IRAK3, NNAT, BGN, KLF5, ZAP70, BDNF, IL16, PLAUR, GNAS, ARAF, EPHB3, AFP, RRAS, MAPK10, CDKN1B, AIM2, FN1, TIMP3, ELK3, CPNE1, FGFR3, PTEN, OPCML, HIF1A, WNT2B, RARB, CREB1, FLT4, ABCC5, PEG3, TGFB3, FGFR1, TBX1, CYP1A1, SIRPA, TERT, LMO1, CSF2, WNT8B, TIMP2, EGFR, DNMT3B, MYLK, HPSE, CDH13, GFI1, IGFBP7, IRF5, LCK, LCN2, HGF, LTB4R, APOA1, TIMP1, MCM6, EVI2A, UGT1A7, TNFRSF1A, PTH1R, IGF2R, NEU1, IL1RN, ODC1, F2R, CASP2, ARHGDIB, APBA1, FGFR2, TGFBR3, TNFRSF10A, LIMK1, DLL1, HLA-DOA, TNFSF10, FER, MALT1, TM7SF3, EPHA5, TWIST1, MTA1, TDG, JUNB, PURA, IGF2, S100A2, ITPR2, BMP6, TFDP1, TIE1, GNMT, ARNT, MAF, CD34, PENK, ZP3, EPHB1, MAP2K6, SFTPD, CYP1B1, FAS, PPP2R1B, CRIPTO, SLC5A8, CDH11, ABCG2, KDSR, SERPINE1, HIC2, ICA1, EPHB2, CSF1, ADGRE3, KCNQ1, HLA-DOB, JAK2, NOS3, GUCY2D, YES1, EPM2A, OGG1, ETS1, EGR4, SLC6A8, NOS2, IFNGR2, GDF10, CEACAM1, FLI1, PTPRO, UNG, MST1R, FGF3, ADCYAP1, PDX1, CDKN1A, TSG101, PDGFRA, ALK, MMP10, CD81, COL18A1, TESK2, PADI4, PLXDC1, PLAT, PYCARD, MLH3, HOXA9, ROR2, IGF1R, FGFR4, ERBB2, PKD2, PPARD, TSC2, EPHA2, CDH1, PLAAT1, ICAM1, NRAS, IL2, ELL, HLA-F, COL6A1, AKT1, RBL2, WRN, MAD2L1, NOTCH1, LIG4, AFF3, AREG, SGCE, CALCA, GLI3, CSF3R, DLK1, ERCC6, SFN, IL11, BMI1, EPHA7, CDK6, TNK1, NR2F6, ITGA2, MC2R, EPS8, PPARG, MPL, WEE1, DHCR24, ZNF264, BSG, IGFBP3, BCL3, WNT1, IL12B, DSC2, PTK2, PTHLH, PODXL, TGFA, CFTR, MUSK, FLT1, IRAK1, STAT5A, LIG3, RUNX1T1, SLC22A3, PPAT, MAPK9, RARRES1, PARP1, GML, FOSL2, DNASE1L1, BMP4, IL13, TES, DDR2, KCNK4, CASP8, HOXC6, GSTP1, TEK, HLA-DRA, HDAC7, EGF, LIF, HPN, NUCLEOLIN, TIAM1, WNT10B, DDR1, ERG, CD40, S100A4, FGF5, GRB7, ASB4, TP73, RIPK4, GRPR, CDK2, AGTR1, PLSCR3, NTSR1, VIM, NOTCH4, MCAM, MT1A, CTNNA1, LMO2, PI3, CDKN1C, ESR2, CHD2, COPG2, IGFBP1, MMP14, ITK, ABO, TRIP6, CD82, DCC, AOC3, ITGB1, DAB2, ABCB4, SEZ6L, HIC1, CTTN, EPHA3, TGFB2, E2F5, HLA-DPB1, PTPRG, PITX2, RIPK3, IL6, LEFTY2, MAGEA1, XIAP, TRDMT1, HSD17B12, CASP3, TJP2, SKI, MKRN3, IFNGR1, ACVR1B, ACVR1C, FANCA, BRCA1, GALR1, PAX6, COL1A1, VAMP8, NTRK1, ERBB4, FGF6, FGF8, CLK1, CCKBR, AR, ERCC1, MEST, ABCB1, PECAM1, LAMB1, RET, IHH, LOX, ROR1, PRKAR1A, RYK, CAV1, IGFBP5, SHB, FGF12, CADM1, KRAS, MYB, INSR, SMARCA4, GFAP, PIK3R1, CASP10, IL1B, TRPM5, ASCL1, COL4A3, DES, DIRAS3, MAP3K8, SMAD4, WT1, CADM4, CCR5, DAPK1, PRSS1, FZD7, DSP, AXL, ABL1, SERPINA5, AFDN, CDK16, ABCA1, HOXB13, NBL1, IL12A, CCKAR, SHH, GABRG3, PLAU, TMEFF1, TJP1, TGFBI, CLDN4, GPX1, GJB2, EPHA1, KDR, LRRC32, L1CAM, DKC1, CDC25B, HDAC1, TFAP2C, MMP3, PTPN6, HOXA11, JAG2, TNFRSF10D, NEO1, HS3ST2, TNC, HOXA5, KRT5, MPO, MYBL2, TNFRSF10B, ETS2, HBEGF, DMP1, CCL3, IRF7, CD86, SLC5A5, CD44, SH3BP2, DUSP4, CDKN2B, RAN, EPO, GP1BB, TUSC3, ZMYND10, BTK, MET, HOXB2, IL17RB, GAS7, FASTK, SOD3, MCF2, CSF3, SEPTIN5, BLK, ETV1, FLT3, ERN1, NQO1, CDK10, PGF, RASA1, SEPTIN9, SRC, NPR2, THBS2, CTLA4, TFE3, TFRC, COL1A2, NGF, HDAC11, APOC1, LRP2, PRDM2, TRAF4, GSTM1, XRCC2, ARHGAP9, BAX, APP, DIO3, EPHA8, FZD9, PTGS1, TNF, ASCL2, SEMA3B, LAT, DSG1, SFTPC, NGFR, TMPRSS4, CAV2, GSTM2, OSM, KRT1, INS, VCAN, NFKB1, CCNA1, CRIP1, DLC1, MXI1, CD9, RBP1, ID1, S100A12, CCND3, ALPL, ACVR2B, PDGFA, EFNA1, HLTF, IKZF1, CRK, HTR1B, SERPINB2, BCL6, FGF2, GPC3, FABP3, NPY, FOLR1, DCN, CCNE1, PLXDC2, MMP9, CDH3, WNT2, ST6GAL1, SEMA3F, ITPR3, BIRC5, CSF1R, EPHB4, ITGB4, BMPR1A, MAPK4, ETV6, CHGA, CASP6, CYP2E1, CTAG2, HCK, TFPI2, EXT1, ENC1, SFTPA1, DST, SFTPB, SLC22A2, RHOH, SCGB3A1, BCL2L2, INHA, GRB10, USP29, BCAP31, COMT, SEMA3C, VAV2, HHIP, PHLDA2, HDAC9, TFF1, NOTCH3, HDAC6, NFKB2, RAD50, MAP3K9, FGF1, SMARCB1, POMC, TAL1, FRZB, BMP3, NKX3-1, EFNB1, MAGEC3, THY1, SIN3B, IGFBP6, FGF7, IAPP, HTR2A, RARA, ATP10A, VAV1, CDH17, RUNX3, CCN2, TCF4, FGR, PDE1B, TNFRSF1B, PLG, RAF1, RIPK2, MLF1, CD2, PEG10, BMPR2, NOTCH2, CTSL, BMP2, UBA52, PLA2G2A, MME, ONECUT2, CTNNB1, MECP2, TMEFF2, P2RX7, ISL1, G6PD, MCM2, BCL2A1, PRSS50, LTA, EDNRB, PTK6, STK11, EDN1, GABRB3, SERPINB5, RASSF1, BCR, HLF, RHOC, XRCC1, SEMA3A, ESR1, PTK2B, PTGS2, MSH3, MFAP4, MMP2, APOC2, PMP22, TCF7L2, PDGFRB, CHFR, ALOX12, JAK3, SPDEF, SYK, SNCG, MAS1, PTCH2, UGT1A1, MBD2, TYRO3, HDAC5, APBA2, MLLT3, MECOM, GATA6, FMR1, EYA4, ADAMTS12, PTK7, EPHB6, TNFSF8, ABL2, EIF2AK2, CCNC, GABRA5, HLA-DPA1, IGF1, CDKN2A, HSPA2, TUBB3, NES, NOD2, TFF2, GLI2, CCND2, MOS, MSH2, MAPK12, RAD54B, MYCN, FAT1, SPARC, IL4, NID1, GPX3, KIT, MMP19, DNMT1, SNRPN, PRSS8, MLH1, NDN, TGFB1, RAP1A, SLC67A1, LYN, IGFBP2, KLK10, DDIT3, SMO, FHL1, CXCL8, MLLT6, PSCA, IL10, PLS3, ITGA6, DDB2, VEGFB, AGXT, FRK, IL1A, ELK1, PTPRH, FGF9, PCDH1, CXCL9, ZNF215, IL3, GADD45A, PROM1, LAMC1, FYN, THPO, C4B, EPHX1, AHR, MYOD1, PROK2, SFRP1, GUCY2F, TK1, ERBB3, MYCL, SOX2, ACVR1, KLK11, EFNB3, NTRK2, CCND1, CAPG, PXN, E2F3, CTAG1B, JAG1, CTSH, RIPK1, SLIT2, NRG1
